Paper: PMC6592777 (part 10 of 13)
Gene lists read by software from the paper's tables and supplementary files (Rummagene). Names were converted to human gene symbols, whatever the organism studied; row order is not kept.

Column: NIHMS1525330-supplement-Dataset_5.xlsx-Protein_abundance_KB02-JQ1-Unnamed_2
Caption: cells revealed selective degradation of BRD4, but not BRD2 or BRD3 (Fig. 6h and **Supplementary Dataset 5**)
Genes (1175): AARS1, AASDHPPT, ABCD3, ABCE1, ABCF1, ACADM, ACAT1, ACAT2, ACIN1, ACLY, ACO2, ACP1, ACSL3, ACTA1, ACTB, ACTBL2, ACTL6A, ACTN1, ACTN4, ACTR1A, ACTR2, ACTR3, ADI1, ADK, ADRM1, ADSL, ADSS2, AGK, AHCY, AHSA1, AIFM1, AIMP1, AIMP2, AIP, AK1, AK2, AKR1B1, ALDH18A1, ALDH1B1, ALDH7A1, ALDH9A1, ALDOA, ALDOC, ALYREF, AMOT, ANP32A, ANP32B, ANP32E, ANXA11, ANXA2, ANXA5, ANXA6, ANXA7, AP3B1, AP3D1, APEX1, API5, APMAP, APRT, ARCN1, ARF1, ARF3, ARHGDIA, ARPC2, ARPC3, ARPC4, ARPC4-TTLL3, ARPC5, ASNS, ATAD3A, ATIC, ATOX1, ATP1A1, ATP1B3, ATP2A2, ATP5F1A, ATP5F1B, ATP5F1C, ATP5IF1, ATP5ME, ATP5MG, ATP5PB, ATP5PD, ATP5PO, ATP6V1A, ATP6V1B2, ATXN2L, BAG2, BAG3, BANF1, BCAP31, BCAS2, BCLAF1, BLMH, BLVRB, BOLA2B, BRD2, BRD3, BRD4, BSG, BTF3, BTF3L4, BUB3, BZW1, BZW2, C1QBP, C1orf52, CA2, CACYBP, CAD, CALR, CAND1, CANX, CAP1, CAPRIN1, CAPZA1, CAPZA2, CAPZB, CARHSP1, CASC3, CAT, CBR1, CBS, CBX1, CBX3, CBX5, CCAR2, CCDC12, CCDC124, CCDC47, CCNA2, CCT2, CCT3, CCT4, CCT5, CCT6A, CCT6B, CCT7, CCT8, CD2AP, CD59, CDC37, CDC42, CDC5L, CDK1, CDK4, CDKN2A, CDV3, CFL1, CFL2, CHCHD3, CHD4, CHORDC1, CHTOP, CIAPIN1, CKAP4, CKAP5, CKB, CKMT1B, CKS1B, CLASP2, CLIC1, CLINT1, CLNS1A, CLTA, CLTC, CMPK1, CNBP, CNN3, CNPY2, COMT, COPA, COPB1, COPB2, COPE, COPS4, COPS8, CORO1B, CORO1C, COX4I1, COX5A, CPNE1, CPNE3, CPOX, CPSF6, CPSF7, CRK, CRKL, CRYZ, CS, CSDE1, CSE1L, CSNK2A1, CSNK2B, CSTB, CSTF2, CTNND1, CTPS1, CTSC, CTSD, CTTN, CUL1, CUTA, CYB5B, CYB5R3, CYC1, CYCS, CYFIP1, DARS1, DAZAP1, DBN1, DBNL, DCAF7, DCTN1, DCTN2, DCTPP1, DCXR, DDB1, DDOST, DDT, DDX1, DDX17, DDX19A, DDX20, DDX21, DDX39A, DDX39B, DDX3X, DDX42, DDX46, DDX5, DEK, DFFA, DHX15, DHX30, DHX36, DHX9, DIS3, DKC1, DLAT, DLD, DLST, DNAJA1, DNAJA2, DNAJB1, DNAJC7, DNAJC8, DNM1L, DNM2, DNPH1, DPY30, DRG1, DSTN, DTYMK, DUSP3, DUT, DYNC1H1, DYNC1LI1, DYNLL1, EBNA1BP2, ECHS1, EDC3, EDF1, EEF1A1, EEF1A2, EEF1B2, EEF1D, EEF1G, EEF2, EFTUD2, EIF1, EIF1AY, EIF2A, EIF2S1, EIF2S2, EIF2S3, EIF3A, EIF3B, EIF3CL, EIF3D, EIF3E, EIF3F, EIF3G, EIF3H, EIF3I, EIF3L, EIF4A1, EIF4A2, EIF4A3, EIF4B, EIF4E, EIF4G1, EIF4G2, EIF4H, EIF5, EIF5A2, EIF5AL1, EIF5B, EIF6, ELAC2, ELAVL1, ELOB, ELOC, EMD, EML4, ENAH, ENO1, ENSA, EPB41L2, EPB41L3, EPRS1, ERH, ERO1A, ERP29, ESD, ESYT1, ETF1, ETFA, ETFB, EWSR1, EZR, FABP5, FAF2, FAM50A, FANCI, FARSA, FARSB, FASN, FAU, FBL, FEN1, FERMT2, FH, FHL1, FKBP1A, FKBP3, FKBP4, FLNA, FLNB, FLNC, FOXK2, FSCN1, FTSJ3, FUBP1, FUBP3, FUS, FXR2, G3BP1, G3BP2, G6PD, GANAB, GAPDH, GAPVD1, GART, GATAD2B, GATD3, GCN1, GDI1, GDI2, GEMIN5, GET3, GFPT1, GIPC1, GLOD4, GLRX3, GLS, GLUD1, GMPS, GNB1, GNB2, GNL1, GNL2, GOLGA2, GORASP2, GOT1, GOT2, GPI, GRB2, GRHPR, GRPEL1, GRSF1, GRWD1, GSPT1, GSR, GSTP1, GTF2F1, GTF2I, GTPBP4, GUK1, H1-10, H1-2, H1-4, H2AC20, H2AC21, H2AC25, H2AJ, H2AZ1, H2AZ2, H2BC13, H2BC18, H2BC21, H3-3B, H4C16, HACD3, HADH, HADHA, HADHB, HAT1, HCFC1, HDAC1, HDAC2, HDGF, HDHD5, HDLBP, HEATR3, HIBADH, HINT1, HINT2, HMBS, HMGA1, HMGB1, HMGB2, HMGB3, HMGCS1, HMOX2, HNRNPA0, HNRNPA1, HNRNPA1L2, HNRNPA2B1, HNRNPA3, HNRNPAB, HNRNPC, HNRNPCL1, HNRNPD, HNRNPDL, HNRNPF, HNRNPH1, HNRNPH2, HNRNPH3, HNRNPK, HNRNPL, HNRNPM, HNRNPR, HNRNPU, HNRNPUL2, HPRT1, HSD17B10, HSD17B4, HSP90AA1, HSP90AB1, HSP90B1, HSPA2, HSPA4, HSPA4L, HSPA5, HSPA8, HSPA9, HSPD1, HSPE1, HSPH1, HTATSF1, HUWE1, HYOU1, IARS1, IARS2, IDH1, IDH3A, IDH3B, IDH3G, IGF2BP1, IGF2BP2, IGF2BP3, IGF2R, ILF2, ILF3, ILKAP, IMMT, IMPDH2, IPO4, IPO5, IPO7, IQGAP1, IRS4, ITPA, KARS1, KCTD12, KHDRBS1, KHSRP, KIF5B, KLC2, KPNA1, KPNA2, KPNA4, KPNB1, KTN1, LAGE3, LAMTOR1, LARP1, LARS1, LBR, LCP1, LDHA, LDHB, LETM1, LIMA1, LIN7C, LMAN1, LMAN2, LMNA, LMNB1, LMNB2, LONP1, LRPPRC, LRRC47, LRRC59, LSM12, LSM14A, LSM4, LTA4H, LUC7L, LUC7L2, LUC7L3, LYAR, MACROH2A1, MAGED2, MAGOHB, MANF, MAP2K1, MAP4, MAPK1, MAPRE1, MAPRE2, MAT2A, MAT2B, MATR3, MCM2, MCM3, MCM4, MCM5, MCM6, MCM7, MCMBP, MDH1, MDH2, METAP1, MGST3, MIF, MRE11, MRPL12, MRPL15, MRPL23, MRPL27, MRPS12, MRPS22, MRPS31, MRPS34, MRPS7, MRPS9, MSH6, MSN, MTA2, MTAP, MTCH2, MTDH, MTHFD1, MTHFD1L, MTHFD2, MTPN, MTREX, MYBBP1A, MYCBP, MYDGF, MYH10, MYH9, MYL12B, MYL6, NAA10, NAA15, NAA50, NACA, NAMPT, NANS, NAP1L1, NAP1L4, NARS1, NASP, NAXE, NCAPD2, NCAPH, NCKAP1, NDUFA8, NDUFS1, NDUFS8, NDUFV1, NDUFV2, NEDD8, NEFM, NFS1, NHERF1, NIFK, NIPSNAP1, NIPSNAP2, NKRF, NME1, NME2, NNT, NOC2L, NOLC1, NOMO2, NONO, NOP2, NOP56, NPEPPS, NPM1, NPM3, NSF, NSFL1C, NSUN2, NT5DC1, NTPCR, NUCLEOLIN, NUDC, NUDT21, NUP153, NUP188, NUP214, NUP43, NUP50, NUP62, NUP98, NUTF2, OAT, OLA1, OTUB1, P4HA1, P4HB, PA2G4, PABPC1, PABPC1L2B, PABPC3, PABPC4, PABPN1, PAFAH1B1, PAFAH1B2, PAFAH1B3, PAICS, PAK2, PAK4, PARK7, PARP1, PCBP1, PCBP2, PCBP3, PCMT1, PCNA, PCNP, PDAP1, PDCD5, PDCD6, PDCD6IP, PDHA1, PDHB, PDIA3, PDIA4, PDIA6, PDLIM1, PDLIM5, PDLIM7, PDXK, PEBP1, PES1, PFAS, PFDN2, PFDN5, PFKL, PFN1, PGAM1, PGAM5, PGD, PGK1, PGM1, PGRMC1, PGRMC2, PHB1, PHB2, PHF5A, PHF6, PHGDH, PHPT1, PIH1D1, PIN1, PIN4, PITRM1, PKM, PKN2, PLRG1, PLS1, PLS3, PNP, POLDIP3, POLR1A, POLR2B, POLR2J, POTEE, PPA1, PPA2, PPAT, PPIA, PPIB, PPID, PPIF, PPIG, PPIH, PPM1G, PPME1, PPP1CA, PPP1CB, PPP1R14B, PPP1R7, PPP1R8, PPP2CA, PPP2R1A, PPP2R1B, PPP2R2A, PPP5C, PPP6R3, PQBP1, PRDX1, PRDX2, PRDX3, PRDX4, PRDX5, PRDX6, PRIM2, PRKAR2A, PRKCSH, PRKDC, PRMT1, PRMT5, PRPF19, PRPF4, PRPF6, PRPF8, PRPS1, PRRC2A, PRRC2B, PRRC2C, PSAT1, PSMA1, PSMA2, PSMA3, PSMA4, PSMA5, PSMA6, PSMA7, PSMB2, PSMB4, PSMB5, PSMB6, PSMB7, PSMC1, PSMC2, PSMC3, PSMC4, PSMC5, PSMC6, PSMD1, PSMD10, PSMD11, PSMD12, PSMD13, PSMD14, PSMD2, PSMD4, PSMD6, PSMD7, PSMD9, PSME3, PSME3IP1, PSPC1, PTBP1, PTGES3, PTPA, PTRHD1, PUF60, PYCR2, PYGB, PYGL, RAB10, RAB14, RAB1A, RAB1B, RAB2A, RAB7A, RAC1, RACK1, RAD23A, RAD23B, RAD50, RAE1, RALY, RAN, RANBP1, RANBP3, RANGAP1, RAP1B, RARS1, RAVER1, RBBP4, RBBP7, RBFOX1, RBFOX2, RBM12, RBM14, RBM22, RBM25, RBM3, RBM39, RBM4, RBM8A, RBMX, RCC1, RCC2, RCN2, RDX, REEP5, RHOA, RNH1, RNPEP, RNPS1, RO60, RPA2, RPA3, RPL10, RPL10A, RPL11, RPL12, RPL13, RPL13A, RPL14, RPL15, RPL18, RPL18A, RPL19, RPL21, RPL22, RPL22L1, RPL23, RPL23A, RPL24, RPL26, RPL27, RPL27A, RPL28, RPL29, RPL3, RPL30, RPL31, RPL32, RPL34, RPL35, RPL35A, RPL36, RPL37A, RPL38, RPL39, RPL4, RPL5, RPL6, RPL7, RPL7A, RPL8, RPLP0, RPLP1, RPLP2, RPN1, RPN2, RPS10, RPS11, RPS12, RPS13, RPS14, RPS15, RPS15A, RPS16, RPS17, RPS18, RPS19, RPS2, RPS20, RPS21, RPS23, RPS24, RPS25, RPS27, RPS27A, RPS28, RPS29, RPS3, RPS3A, RPS4X, RPS5, RPS6, RPS7, RPS8, RPS9, RPSA2, RRBP1, RRM1, RRM2, RRP12, RRP1B, RSL1D1, RTCB, RTN4, RTRAF, RUVBL1, RUVBL2, S100A11, SAFB, SAFB2, SAP18, SARNP, SART3, SBDS, SCAMP3, SCP2, SCRN1, SDCBP, SDF2L1, SDHA, SEC13, SEC23A, SEC23B, SEC31A, SEC63, SERBP1, SERPINH1, SET, SF1, SF3A1, SF3A2, SF3A3, SF3B1, SF3B2, SF3B3, SF3B4, SF3B5, SF3B6, SFPQ, SFXN1, SGTA, SHMT2, SKP1, SLC1A5, SLC25A1, SLC25A10, SLC25A3, SLC25A5, SLC25A6, SLC3A2, SLC4A1AP, SLIRP, SMARCA5, SMARCC1, SMARCC2, SMARCE1, SMC1A, SMC4, SMU1, SND1, SNRNP200, SNRNP40, SNRNP70, SNRPA1, SNRPB, SNRPC, SNRPD1, SNRPD2, SNRPD3, SNRPG, SNU13, SNX12, SNX2, SNX3, SOD2, SORD, SPTAN1, SPTBN1, SRI, SRP14, SRP72, SRP9, SRPK1, SRRM1, SRRM2, SRRT, SRSF1, SRSF10, SRSF11, SRSF2, SRSF3, SRSF5, SRSF6, SRSF7, SRSF9, SSB, SSBP1, ST13, STAU1, STIP1, STMN1, STOML2, STRAP, STUB1, SUB1, SUCLG1, SUGT1, SUMO3, SUPT16H, SUPT4H1, SUPT5H, SUPT6H, SYNCRIP, TAF15, TAGLN2, TALDO1, TARDBP, TARS1, TBCA, TBCB, TBCE, TCEA1, TCERG1, TCOF1, TCP1, TECR, TFRC, THOC2, THOC3, THOP1, THRAP3, TIA1, TIAL1, TIMM13, TIPRL, TKT, TLN1, TM9SF3, TMA7, TMED9, TMEM109, TMEM11, TMEM41B, TMEM43, TMPO, TMX1, TNPO1, TOMM22, TOMM34, TOMM40, TOMM70, TP53, TPD52L2, TPI1, TPM3, TPM4, TPR, TPT1, TRA2A, TRA2B, TRAFD1, TRAP1, TRIM28, TRIR, TRMT10C, TRMT112, TSLIG2, TSN, TSNAX, TTC1, TTC9C, TTLL12, TUBA1A, TUBA4A, TUBA8, TUBB, TUBB1, TUBB2B, TUBB3, TUBB4B, TUBB6, TUBG1, TUBG2, TUFM, TWF1, TXLNA, TXLNG, TXN, TXNDC12, TXNDC17, TXNDC5, TXNRD1, TYMS, U2AF1, U2AF2, U2SURP, UBA1, UBA2, UBA52, UBAP2L, UBE2D2, UBE2D3, UBE2I, UBE2K, UBE2L3, UBE2M, UBE2N, UBE2V1, UBE2V2, UBQLN1, UBQLN2, UBQLN4, UCHL1, UCHL3, UIMC1, UMPS, UPF1, UQCRB, UQCRC1, UQCRC2, UQCRFS1, UQCRQ, USO1, USP10, USP5, VAPA, VARS1, VAT1, VBP1, VCL, VCP, VDAC1, VDAC2, VDAC3, VIM, VPS35, VTA1, WARS1, WBP11, WDR1, WDR5, WDR77, WDR82, XPO1, XRCC5, XRCC6, XRN2, YARS1, YBX1, YBX3, YLPM1, YTHDF2, YWHAB, YWHAE, YWHAG, YWHAH, YWHAQ, YWHAZ, YY1, ZC3H15, ZC3HAV1L, ZNF638, ZRANB2, ZYX

Column: NIHMS1525330-supplement-Dataset_5.xlsx-KB02-JQ1_Rep2-Symbol
Caption: cells revealed selective degradation of BRD4, but not BRD2 or BRD3 (Fig. 6h and **Supplementary Dataset 5**)
Genes (2268): A2M, AAAS, AAGAB, AAMP, AAR2, AARS1, AASDH, AASDHPPT, ABCD3, ABCE1, ABCF1, ABCF2, ABHD14B, ABL1, ACAA1, ACAA2, ACAD9, ACADM, ACAP2, ACAT1, ACAT2, ACBD3, ACIN1, ACLY, ACO2, ACOT7, ACP1, ACSL3, ACTA1, ACTB, ACTBL2, ACTL6A, ACTN1, ACTN4, ACTR1A, ACTR2, ACTR3, ADAM10, ADAR, ADD1, ADH5, ADI1, ADISSP, ADK, ADNP, ADPGK, ADRA2A, ADRM1, ADSL, ADSS2, AFG2A, AGK, AGL, AGPAT1, AGPS, AHCTF1, AHCY, AHCYL1, AHCYL2, AHNAK, AHSA1, AHSG, AIF1L, AIFM1, AIFM3, AIMP1, AIMP2, AIP, AJM1, AK1, AK2, AKAP1, AKAP12, AKAP13, AKAP8, AKAP8L, AKR1B1, AKR7A2, ALB, ALDH16A1, ALDH18A1, ALDH1B1, ALDH2, ALDH3A2, ALDH7A1, ALDH9A1, ALDOA, ALDOC, ALKBH5, ALYREF, AMOT, ANGPT1, ANKLE2, ANKZF1, ANLN, ANP32A, ANP32B, ANP32E, ANXA11, ANXA2, ANXA5, ANXA6, ANXA7, AP1G1, AP1M1, AP2M1, AP3B1, AP3B2, AP3D1, APEX1, API5, APMAP, APOO, APRT, AQR, ARCN1, ARF1, ARF3, ARHGAP11A, ARHGAP6, ARHGDIA, ARHGEF15, ARIH1, ARL6IP5, ARL8B, ARPC1A, ARPC2, ARPC3, ARPC4, ARPC4-TTLL3, ARPC5, ARPIN-AP3S2, ASCC3, ASH1L, ASNS, ASXL3, ATAD2B, ATAD3A, ATIC, ATL2, ATOX1, ATP1A1, ATP1A2, ATP1B3, ATP2A2, ATP2B1, ATP2B4, ATP5F1A, ATP5F1B, ATP5F1C, ATP5F1D, ATP5F1E, ATP5IF1, ATP5ME, ATP5MG, ATP5PB, ATP5PD, ATP5PO, ATP6V1A, ATP6V1B2, ATP6V1E1, ATP6V1E2, ATRN, ATXN10, ATXN2, ATXN2L, AUP1, AURKA, B2M, BAG2, BAG3, BAG6, BAIAP2, BANF1, BAX, BCAP31, BCAS2, BCKDHA, BCLAF1, BEND3, BICD2, BID, BLMH, BLVRA, BLVRB, BOLA2B, BOP1, BPGM, BPNT1, BPTF, BRD2, BRD3, BRD4, BRIX1, BROX, BSG, BSN, BTAF1, BTF3, BTF3L4, BUB1, BUB3, BYSL, BZW1, BZW2, C11orf71, C15orf40, C1QBP, C1orf167, C1orf52, C2orf76, C3, C9orf78, CA2, CACYBP, CAD, CADM1, CALCOCO1, CALD1, CALM3, CALR, CAND1, CANX, CAP1, CAP2, CAPN15, CAPRIN1, CAPZA1, CAPZA2, CAPZB, CARHSP1, CARS1, CASC3, CASK, CASP2, CASP3, CASP7, CAT, CBLL1, CBR1, CBS, CBX1, CBX3, CBX5, CC2D1A, CC2D1B, CCAR1, CCAR2, CCDC102A, CCDC117, CCDC12, CCDC124, CCDC144A, CCDC47, CCDC6, CCDC86, CCNA2, CCNT1, CCT2, CCT3, CCT4, CCT5, CCT6A, CCT6B, CCT7, CCT8, CD2AP, CD2BP2, CD59, CDC20, CDC37, CDC42, CDC42BPG, CDC50A, CDC5L, CDC73, CDH2, CDH23, CDH4, CDK1, CDK2, CDK4, CDK5, CDK9, CDKN2A, CDV3, CELF1, CEP162, CEP170B, CEP250, CEP290, CEP41, CFAP100, CFL1, CFL2, CHAF1A, CHAMP1, CHCHD3, CHD4, CHD8, CHERP, CHMP1A, CHMP4B, CHMP5, CHORDC1, CHP1, CHTOP, CIAPIN1, CIRBP, CISD1, CIT, CITED1, CKAP4, CKAP5, CKB, CKMT1B, CKS1B, CLASP2, CLCN7, CLIC1, CLIC4, CLINT1, CLIP1, CLNS1A, CLPP, CLPTM1, CLPX, CLTA, CLTC, CMPK1, CMSS1, CMYA5, CNBP, CNN3, CNOT12, CNP, CNPY2, COA3, COG1, COL12A1, COL2A1, COL4A4, COL5A1, COLGALT1, COMMD2, COMT, COPA, COPB1, COPB2, COPE, COPS3, COPS4, COPS6, COPS7B, COPS8, COPZ1, CORO1B, CORO1C, COX4I1, COX5A, COX7A2, COXFA4, CPAP, CPD, CPNE1, CPNE3, CPNE9, CPOX, CPSF1, CPSF6, CPSF7, CPT2, CRACD, CRAT, CREBBP, CRIPT, CRK, CRKL, CRYZ, CS, CSDE1, CSE1L, CSF2RB, CSNK2A1, CSNK2A2, CSNK2B, CSRP2, CSTB, CSTF1, CSTF2, CSTF2T, CSTF3, CTAGE4, CTNNA1, CTNNA2, CTNNB1, CTNNBL1, CTNND1, CTPS1, CTPS2, CTSC, CTSD, CTTN, CTTNBP2NL, CUBN, CUL1, CUL2, CUL3, CUL4B, CUTA, CUX1, CWC27, CXXC1, CYB5A, CYB5B, CYB5R1, CYB5R3, CYC1, CYCS, CYFIP1, CYFIP2, CYP2R1, CYP51A1, CYRIB, DAP, DAP3, DARS1, DARS2, DAZAP1, DBN1, DBNL, DBR1, DCAF7, DCANP1, DCLRE1A, DCP1A, DCPH1, DCPS, DCTN1, DCTN2, DCTPP1, DCXR, DDA1, DDAH1, DDB1, DDI2, DDOST, DDT, DDX1, DDX17, DDX18, DDX19A, DDX20, DDX21, DDX23, DDX24, DDX27, DDX39A, DDX39B, DDX3X, DDX4, DDX42, DDX46, DDX5, DDX50, DDX54, DDX55, DDX6, DECR1, DEK, DENND2D, DENND6B, DENR, DERL1, DFFA, DHFR, DHTKD1, DHX15, DHX16, DHX30, DHX36, DHX37, DHX9, DIABLO, DIAPH1, DICER1, DIMT1, DIS3, DKC1, DLAT, DLD, DLG1, DLG4, DLST, DMD, DNAAF5, DNAH1, DNAH12, DNAH17, DNAH8, DNAJA1, DNAJA2, DNAJB1, DNAJC2, DNAJC7, DNAJC8, DNM1L, DNM2, DNMT1, DNPH1, DNTTIP2, DPY30, DPYSL2, DPYSL5, DR1, DRG1, DSC2, DSCAML1, DSG2, DSG3, DSP, DST, DSTN, DTYMK, DUSP3, DUT, DYNC1H1, DYNC1I2, DYNC1LI1, DYNC1LI2, DYNLL1, EARS2, EBNA1BP2, EBP, ECH1, ECHS1, ECI2, ECPAS, EDC3, EDC4, EDF1, EEA1, EEF1A1, EEF1A2, EEF1B2, EEF1D, EEF1G, EEF2, EFCAB7, EFTUD2, EHBP1L1, EHD1, EHD3, EIF1, EIF1AY, EIF2A, EIF2B1, EIF2B2, EIF2B4, EIF2S1, EIF2S2, EIF2S3, EIF3A, EIF3B, EIF3CL, EIF3D, EIF3E, EIF3F, EIF3G, EIF3H, EIF3I, EIF3J, EIF3K, EIF3L, EIF3M, EIF4A1, EIF4A2, EIF4A3, EIF4B, EIF4E, EIF4G1, EIF4G2, EIF4H, EIF5, EIF5A2, EIF5AL1, EIF5B, EIF6, EIPR1, ELAC2, ELAVL1, ELMOD1, ELOB, ELOC, EMC2, EMC8, EMD, EMG1, EML4, ENAH, ENGASE, ENO1, ENPP1, ENSA, EP300, EPB41, EPB41L2, EPB41L3, EPHA2, EPHX1, EPPK1, EPRS1, ERC1, ERC2, ERGIC3, ERH, ERO1A, ERP29, ERP44, ESD, ESF1, ESS2, ESYT1, ETF1, ETFA, ETFB, EVPL, EWSR1, EXOSC1, EXOSC10, EXOSC3, EXOSC6, EZR, F13A1, FABP5, FAF2, FAH, FAM114A2, FAM120A, FAM162A, FAM177A1, FAM50A, FAM50B, FANCI, FARP1, FARSA, FARSB, FASN, FAU, FBL, FBXL19, FBXO34, FDXR, FEN1, FERMT2, FGD6, FH, FHL1, FKBP10, FKBP14, FKBP1A, FKBP2, FKBP3, FKBP4, FKBP8, FLNA, FLNB, FLNC, FLOT1, FLYWCH1, FMN2, FMNL2, FOXK2, FSCN1, FTH1, FTO, FTSJ3, FUBP1, FUBP3, FUS, FXR1, FXR2, G3BP1, G3BP2, G6PD, GABARAP, GABARAPL1, GALK1, GALNT1, GALNT2, GAMT, GANAB, GAPDH, GAPVD1, GARNL3, GART, GATAD2A, GATAD2B, GATD3, GC, GCLM, GCN1, GDI1, GDI2, GEMIN5, GEMIN7, GET3, GFM1, GFPT1, GGCT, GIGYF2, GIPC1, GLDC, GLE1, GLG1, GLO1, GLOD4, GLRX3, GLS, GLUD1, GLUL, GMFB, GMPPA, GMPPB, GMPS, GNAS, GNB1, GNB2, GNL1, GNL2, GNL3, GOLGA2, GOLGA4, GOLGB1, GOPC, GORASP2, GOT1, GOT2, GPANK1, GPATCH11, GPATCH4, GPI, GPKOW, GPR179, GPS1, GRB2, GREB1, GRHPR, GRIK1, GRIN2B, GRM5, GRPEL1, GRSF1, GRWD1, GSPT1, GSR, GSTK1, GSTO1, GSTP1, GTF2B, GTF2E1, GTF2F1, GTF2F2, GTF2I, GTF2IRD2, GTF3C1, GTF3C5, GTPBP1, GTPBP4, GTSE1, GUK1, GYS1, H1-0, H1-10, H1-2, H1-4, H2AC1, H2AC20, H2AC21, H2AC25, H2AJ, H2AZ1, H2AZ2, H2BC13, H2BC14, H2BC18, H2BC21, H3-3B, H3-7, H4C16, HACD3, HADH, HADHA, HADHB, HAGH, HARS1, HAT1, HBA2, HBS1L, HCCS, HCFC1, HDAC1, HDAC2, HDDC2, HDGF, HDGFL2, HDHD5, HDLBP, HEATR3, HECTD1, HERC1, HGH1, HGS, HIBADH, HIC2, HIF1AN, HINT1, HINT2, HIP1R, HIRA, HIRIP3, HIVEP2, HK1, HK2, HLTF, HMBS, HMCES, HMCN1, HMGA1, HMGB1, HMGB2, HMGB3, HMGCS1, HMGN2, HMGN3, HMOX1, HMOX2, HMX3, HNRNPA0, HNRNPA1, HNRNPA1L2, HNRNPA2B1, HNRNPA3, HNRNPAB, HNRNPC, HNRNPCL1, HNRNPD, HNRNPDL, HNRNPF, HNRNPH1, HNRNPH2, HNRNPH3, HNRNPK, HNRNPL, HNRNPLL, HNRNPM, HNRNPR, HNRNPU, HNRNPUL1, HNRNPUL2, HOOK1, HPRT1, HRNR, HSD17B10, HSD17B12, HSD17B4, HSDL2, HSP90AA1, HSP90AB1, HSP90B1, HSPA14, HSPA1B, HSPA1L, HSPA2, HSPA4, HSPA4L, HSPA5, HSPA6, HSPA8, HSPA9, HSPD1, HSPE1, HSPH1, HTATSF1, HUWE1, HYOU1, IARS1, IARS2, IDH1, IDH2, IDH3A, IDH3B, IDH3G, IDI1, IFI16, IFT70A, IGF2BP1, IGF2BP2, IGF2BP3, IGF2R, IGHMBP2, IK, IL1R2, ILF2, ILF3, ILKAP, IMMT, IMP4, IMPDH1, IMPDH2, INA, IPO4, IPO5, IPO7, IPO9, IQGAP1, IQGAP2, IQGAP3, IRAK3, IRF2BP2, IRF2BPL, IRS4, ITGB1, ITGB3, ITPA, ITSN2, IVD, JPH3, JPT1, JUN, JUP, KARS1, KAT6A, KCTD12, KDM1A, KDM5B, KGD4, KHDRBS1, KHSRP, KIAA1217, KIF11, KIF20A, KIF20B, KIF24, KIF2A, KIF4A, KIF5B, KIFC1, KLC2, KLC3, KLHL4, KMT2B, KPNA1, KPNA2, KPNA4, KPNA6, KPNB1, KRI1, KRT1, KRT10, KRT9, KSR1, KTN1, KYAT3, KYNU, LACTB2, LAGE3, LAMP2, LAMTOR1, LAMTOR3, LAMTOR5, LARP1, LARP4, LARS1, LARS2, LASP1, LBR, LCP1, LDHA, LDHB, LEO1, LETM1, LIG3, LIMA1, LIMD1, LIN7C, LLPH, LMAN1, LMAN2, LMNA, LMNB1, LMNB2, LONP1, LONRF2, LRBA, LRIF1, LRP1, LRP10, LRP5, LRPPRC, LRRC47, LRRC59, LRRFIP1, LRRFIP2, LRRK2, LSM12, LSM14A, LSM4, LTA4H, LUC7L, LUC7L2, LUC7L3, LYAR, LYPLA2, LYRM7, MACF1, MACROH2A1, MAD2L1, MAGED2, MAGI3, MAGOHB, MANF, MAP1B, MAP1S, MAP2, MAP2K1, MAP2K2, MAP2K3, MAP4, MAPK1, MAPKAPK2, MAPRE1, MAPRE2, MARCKS, MARCKSL1, MARK1, MARK3, MAT2A, MAT2B, MATR3, MAX, MAZ, MCAT, MCCC2, MCM2, MCM3, MCM4, MCM5, MCM6, MCM7, MCMBP, MCTS1, MDC1, MDH1, MDH2, MDN1, ME2, MED1, MED15, MELK, MESD, METAP1, METAP2, MGST3, MID1, MIF, MIPEP, MISO1, MKI67, MMGT1, MMS19, MOB1A, MOB1B, MOGS, MORC2, MPLKIP, MPRIP, MPST, MRE11, MRPL11, MRPL12, MRPL14, MRPL15, MRPL18, MRPL2, MRPL23, MRPL27, MRPL32, MRPL37, MRPL39, MRPL4, MRPL41, MRPL43, MRPL46, MRPL9, MRPS12, MRPS18B, MRPS2, MRPS22, MRPS23, MRPS27, MRPS31, MRPS34, MRPS35, MRPS6, MRPS7, MRPS9, MRRF, MSC, MSH2, MSH3, MSH6, MSI1, MSI2, MSN, MT-ATP8, MT-CO3, MTA1, MTA2, MTAP, MTCH2, MTDH, MTHFD1, MTHFD1L, MTHFD2, MTPN, MTREX, MTX1, MUC16, MYBBP1A, MYCBP, MYDGF, MYG1, MYH1, MYH10, MYH11, MYH15, MYH4, MYH8, MYH9, MYL12B, MYL6, MYO16, MYO18A, MYO1B, MYO1E, MYO6, MYT1, NAA10, NAA15, NAA20, NAA50, NABP2, NACA, NACA2, NAE1, NAMPT, NANS, NAP1L1, NAP1L4, NARS1, NASP, NAT10, NAXE, NBEA, NCAPD2, NCAPD3, NCAPH, NCAPH2, NCBP2, NCKAP1, NCOA5, NDRG1, NDUFA13, NDUFA5, NDUFA6, NDUFA8, NDUFAF2, NDUFAF3, NDUFB10, NDUFB11, NDUFB2, NDUFB4, NDUFS1, NDUFS2, NDUFS3, NDUFS5, NDUFS6, NDUFS7, NDUFS8, NDUFV1, NDUFV2, NEB, NEDD8, NEFL, NEFM, NELFA, NENF, NF1, NF2, NFS1, NHERF1, NHERF2, NHS, NIF3L1, NIFK, NIN, NINL, NIPSNAP1, NIPSNAP2, NKRF, NLGN2, NME1, NME2, NNT, NOC2L, NOC3L, NOL6, NOLC1, NOM1, NOMO2, NONO, NOP16, NOP2, NOP56, NOP58, NOS1AP, NOSIP, NOTCH2, NPEPPS, NPM1, NPM3, NRF1, NRGN, NSF, NSFL1C, NSMCE3, NSUN2, NSUN6, NT5DC1, NTPCR, NUCB2, NUCLEOLIN, NUDC, NUDCD2, NUDT21, NUFIP2, NUMA1, NUP107, NUP133, NUP153, NUP155, NUP188, NUP205, NUP210, NUP214, NUP43, NUP50, NUP54, NUP62, NUP85, NUP93, NUP98, NUTF2, NUTM2F, NVL, OAT, OBSCN, OCIAD1, OCRL, ODAD2, OGA, OLA1, OPA1, OSBPL11, OSBPL9, OTUB1, OTUD5, OTUD6B, P4HA1, P4HB, P4HTM, PA2G4, PABPC1, PABPC1L2B, PABPC3, PABPC4, PABPN1, PACSIN1, PACSIN2, PAFAH1B1, PAFAH1B2, PAFAH1B3, PAICS, PAK1, PAK2, PAK4, PAPOLA, PAPSS1, PARK7, PARP1, PARP14, PBK, PCBD1, PCBP1, PCBP2, PCBP3, PCCA, PCMT1, PCNA, PCNP, PDAP1, PDCD5, PDCD6, PDCD6IP, PDCL3, PDE12, PDGFRB, PDHA1, PDHB, PDIA3, PDIA4, PDIA6, PDLIM1, PDLIM5, PDLIM7, PDPK1, PDS5A, PDS5B, PDXDC1, PDXK, PDZRN4, PEBP1, PEF1, PELO, PELP1, PES1, PEX16, PFAS, PFDN2, PFDN5, PFKL, PFKP, PFN1, PGAM1, PGAM5, PGD, PGK1, PGK2, PGM1, PGM3, PGRMC1, PGRMC2, PHAX, PHB1, PHB2, PHF5A, PHF6, PHGDH, PHLDB1, PHPT1, PIGT, PIH1D1, PIN1, PIN4, PITHD1, PITPNB, PITRM1, PIWIL2, PKM, PKN2, PLAA, PLCB3, PLEC, PLIN3, PLK1, PLOD3, PLPBP, PLRG1, PLS1, PLS3, PML, PMPCA, PMPCB, PNN, PNP, PNPO, PNPT1, POFUT1, POGLUT3, POLA1, POLA2, POLD1, POLD2, POLDIP2, POLDIP3, POLR1A, POLR1B, POLR1E, POLR1G, POLR2A, POLR2B, POLR2C, POLR2E, POLR2J, POLR3E, POP7, POTEB, POTEE, PPA1, PPA2, PPAT, PPHLN1, PPIA, PPIB, PPID, PPIF, PPIG, PPIH, PPM1F, PPM1G, PPME1, PPP1CA, PPP1CB, PPP1R12A, PPP1R13B, PPP1R14B, PPP1R7, PPP1R8, PPP2CA, PPP2R1A, PPP2R1B, PPP2R2A, PPP5C, PPP6R3, PQBP1, PRAMEF20, PRC1, PRDM9, PRDX1, PRDX2, PRDX3, PRDX4, PRDX5, PRDX6, PREP, PREPL, PRIM1, PRIM2, PRKACA, PRKACG, PRKAG2, PRKAR1A, PRKAR2A, PRKAR2B, PRKCI, PRKCSH, PRKDC, PRKRA, PRMT1, PRMT5, PROM2, PRP4K, PRPF19, PRPF3, PRPF31, PRPF4, PRPF40A, PRPF6, PRPF8, PRPS1, PRPSAP2, PRR14, PRR14L, PRRC2A, PRRC2B, PRRC2C, PSAP, PSAT1, PSG4, PSG5, PSMA1, PSMA2, PSMA3, PSMA4, PSMA5, PSMA6, PSMA7, PSMB1, PSMB2, PSMB3, PSMB4, PSMB5, PSMB6, PSMB7, PSMC1, PSMC2, PSMC3, PSMC4, PSMC5, PSMC6, PSMD1, PSMD10, PSMD11, PSMD12, PSMD13, PSMD14, PSMD2, PSMD3, PSMD4, PSMD6, PSMD7, PSMD8, PSMD9, PSME1, PSME3, PSME3IP1, PSMF1, PSPC1, PSPH, PTBP1, PTBP3, PTCD1, PTCD3, PTGES3, PTMA, PTP4A1, PTP4A2, PTPA, PTPN11, PTPN23, PTPN7, PTPRD, PTPRG, PTPRN2, PTRHD1, PUF60, PUM1, PURA, PUS1, PYCR1, PYCR2, PYCR3, PYGB, PYGL, PYHIN1, PYM1, QDPR, QKI, QRICH1, QTRT2, RAB10, RAB11A, RAB11B, RAB11FIP1, RAB14, RAB1A, RAB1B, RAB21, RAB23, RAB2A, RAB3GAP1, RAB3GAP2, RAB4B, RAB5C, RAB7A, RAB8A, RAC1, RACK1, RAD18, RAD23A, RAD23B, RAD50, RAE1, RAG1, RAI1, RALY, RAN, RANBP1, RANBP2, RANBP3, RANGAP1, RAP1B, RAP1GDS1, RARS1, RAVER1, RB1, RBBP4, RBBP6, RBBP7, RBFOX1, RBFOX2, RBM10, RBM12, RBM14, RBM15, RBM22, RBM25, RBM26, RBM28, RBM3, RBM33, RBM38, RBM39, RBM4, RBM42, RBM5, RBM6, RBM8A, RBMX, RBPJ, RCC1, RCC2, RCN2, RCOR2, RDX, RECQL, REEP4, REEP5, REEP6, RENBP, REPIN1, RFC3, RFC4, RFC5, RGPD3, RGPD6, RGS12, RHBDF1, RHOA, RHPN2, RIDA, RIMS2, RIPK4, RNASET2, RNF123, RNF138, RNF2, RNF213, RNF40, RNH1, RNPEP, RNPS1, RO60, RPA1, RPA2, RPA3, RPL10, RPL10A, RPL11, RPL12, RPL13, RPL13A, RPL14, RPL15, RPL18, RPL18A, RPL19, RPL21, RPL22, RPL22L1, RPL23, RPL23A, RPL24, RPL26, RPL27, RPL27A, RPL28, RPL29, RPL3, RPL30, RPL31, RPL32, RPL34, RPL35, RPL35A, RPL36, RPL37, RPL37A, RPL38, RPL39, RPL4, RPL5, RPL6, RPL7, RPL7A, RPL8, RPLP0, RPLP1, RPLP2, RPN1, RPN2, RPP25L, RPRD1B, RPS10, RPS11, RPS12, RPS13, RPS14, RPS15, RPS15A, RPS16, RPS17, RPS18, RPS19, RPS2, RPS20, RPS21, RPS23, RPS24, RPS25, RPS27, RPS27A, RPS28, RPS29, RPS3, RPS3A, RPS4X, RPS5, RPS6, RPS6KA1, RPS6KA3, RPS6KB1, RPS7, RPS8, RPS9, RPSA2, RRAS, RRAS2, RRBP1, RRM1, RRM2, RRP1, RRP12, RRP1B, RRS1, RSL1D1, RTCB, RTN4, RTRAF, RUVBL1, RUVBL2, S100A11, S100A13, SACM1L, SAE1, SAFB, SAFB2, SAMD14, SAMHD1, SAP18, SAP30, SAR1A, SAR1B, SARNP, SARS2, SART1, SART3, SBDS, SBNO1, SCAMP3, SCCPDH, SCML2, SCP2, SCRIB, SCRN1, SDCBP, SDF2L1, SDHA, SDHB, SEC13, SEC16A, SEC23A, SEC23B, SEC23IP, SEC31A, SEC63, SEPHS1, SERBP1, SERPINA1, SERPINB6, SERPINH1, SET, SF1, SF3A1, SF3A2, SF3A3, SF3B1, SF3B2, SF3B3, SF3B4, SF3B5, SF3B6, SFPQ, SFXN1, SGTA, SGTB, SH3GL1, SHANK1, SHMT2, SHROOM3, SHROOM4, SIKE1, SIRAL1, SKIC8, SKP1, SLAIN1, SLBP, SLC16A1, SLC1A5, SLC25A1, SLC25A10, SLC25A11, SLC25A12, SLC25A18, SLC25A22, SLC25A3, SLC25A5, SLC25A6, SLC3A2, SLC4A1AP, SLC4A2, SLC4A5, SLC7A5, SLIRP, SLK, SLX9, SMAD1, SMAD5, SMAP1, SMAP2, SMARCA4, SMARCA5, SMARCC1, SMARCC2, SMARCE1, SMC1A, SMC2, SMC3, SMC4, SMG1, SMN1, SMN2, SMNDC1, SMU1, SNAP23, SNAP29, SND1, SNRNP200, SNRNP40, SNRNP70, SNRPA, SNRPA1, SNRPB, SNRPB2, SNRPC, SNRPD1, SNRPD2, SNRPD3, SNRPE, SNRPF, SNRPG, SNRPN, SNTB2, SNU13, SNW1, SNX1, SNX12, SNX2, SNX3, SNX6, SOD2, SOHLH1, SORD, SP100, SPAG9, SPART, SPATA22, SPATA31D1, SPC24, SPEG, SPEN, SPIDR, SPTAN1, SPTBN1, SPTBN2, SPTBN4, SPTBN5, SPTLC2, SREK1, SRI, SRP14, SRP19, SRP54, SRP68, SRP72, SRP9, SRPK1, SRPRB, SRRM1, SRRM2, SRRT, SRSF1, SRSF10, SRSF11, SRSF2, SRSF3, SRSF5, SRSF6, SRSF7, SRSF9, SSB, SSBP1, SSR1, SSR4, SSRP1, SSX5, ST13, STAG2, STARD5, STAT1, STAU1, STIM2, STIP1, STK10, STK11IP, STK26, STMN1, STOML2, STRAP, STRIP2, STRN, STRN4, STT3A, STUB1, STX12, STX18, SUB1, SUCLA2, SUCLG1, SUCLG2, SUGP1, SUGT1, SUMF2, SUMO3, SUMO4, SUN2, SUPT16H, SUPT4H1, SUPT5H, SUPT6H, SUPV3L1, SURF6, SUZ12, SWAP70, SYAP1, SYCP3, SYNCRIP, SYNJ1, SYNJ2, TACO1, TADA3, TAF15, TAF1B, TAGLN2, TALDO1, TARDBP, TARS1, TAX1BP3, TBC1D10B, TBC1D31, TBC1D4, TBCA, TBCB, TBCE, TBL3, TCEA1, TCEA2, TCERG1, TCOF1, TCP1, TECR, TEKT1, TENT5B, TERF2IP, TES, TFG, TFRC, THOC1, THOC2, THOC3, THOC5, THOP1, THRAP3, TIA1, TIAL1, TIGAR, TIGD1, TIMM13, TIMM44, TIMM50, TIMM9, TIPARP, TIPRL, TJP1, TJP2, TKT, TLE4, TLN1, TM9SF1, TM9SF2, TM9SF3, TMA16, TMA7, TMED9, TMEM109, TMEM11, TMEM160, TMEM165, TMEM263, TMEM33, TMEM41B, TMEM43, TMOD3, TMPO, TMX1, TNN, TNPO1, TNPO3, TOMM22, TOMM34, TOMM40, TOMM70, TOP2B, TOR1AIP1, TOR1AIP2, TP53, TPD52, TPD52L1, TPD52L2, TPI1, TPM3, TPM4, TPP1, TPP2, TPR, TPT1, TRA2A, TRA2B, TRAFD1, TRAP1, TRIM25, TRIM28, TRIM33, TRIM56, TRIO, TRIP12, TRIP13, TRIR, TRMT10C, TRMT112, TRPM7, TSFM, TSG101, TSLIG2, TSLIG3A, TSLIG3B, TSN, TSNAX, TSPO, TSPYL1, TTC1, TTC3, TTC38, TTC9C, TTLL12, TTN, TUBA1A, TUBA4A, TUBA8, TUBB, TUBB1, TUBB2B, TUBB3, TUBB4B, TUBB6, TUBG1, TUBG2, TUFM, TUT7, TWF1, TWF2, TXLNA, TXLNG, TXN, TXN2, TXNDC12, TXNDC17, TXNDC5, TXNDC9, TXNL1, TXNRD1, TXNRD2, TXNRD3, TYMS, U2AF1, U2AF2, U2SURP, UACA, UBA1, UBA2, UBA3, UBA5, UBA52, UBA6, UBAP2, UBAP2L, UBE2A, UBE2C, UBE2D2, UBE2D3, UBE2I, UBE2K, UBE2L3, UBE2M, UBE2N, UBE2O, UBE2S, UBE2T, UBE2V1, UBE2V2, UBFD1, UBL5, UBL7, UBQLN1, UBQLN2, UBQLN4, UBR4, UBXN7, UCHL1, UCHL3, UGGT1, UIMC1, UMPS, UNC45A, UPF1, UPF3A, UQCRB, UQCRC1, UQCRC2, UQCRFS1, UQCRQ, USF3, USH2A, USO1, USP10, USP14, USP2, USP32, USP33, USP39, USP5, USP51, USP7, USP9X, UTP14A, UTP4, UTRN, VAMP2, VAMP3, VAPA, VARS1, VAT1, VBP1, VCL, VCP, VDAC1, VDAC2, VDAC3, VEGFD, VIM, VPS26B, VPS35, VPS53, VTA1, WAC, WARS1, WBP11, WDFY3, WDR1, WDR11, WDR18, WDR33, WDR43, WDR44, WDR5, WDR6, WDR77, WDR82, WFS1, WIPF2, WNK1, WNK3, WNT9A, WTAP, WWC3, XAB2, XPO1, XPO7, XRCC5, XRCC6, XRN2, YARS1, YBX1, YBX3, YLPM1, YTHDF1, YTHDF2, YWHAB, YWHAE, YWHAG, YWHAH, YWHAQ, YWHAZ, YY1, ZBTB1, ZC3H11A, ZC3H12C, ZC3H13, ZC3H14, ZC3H15, ZC3H18, ZC3HAV1, ZC3HAV1L, ZCCHC3, ZFHX4, ZFR, ZIC3, ZMPSTE24, ZMYM4, ZMYM6, ZNF143, ZNF157, ZNF207, ZNF213, ZNF236, ZNF24, ZNF260, ZNF318, ZNF326, ZNF335, ZNF41, ZNF461, ZNF469, ZNF490, ZNF497, ZNF629, ZNF638, ZNF687, ZNF777, ZNF787, ZNRD2, ZRANB1, ZRANB2, ZSWIM8, ZSWIM9, ZW10, ZYX
